Paper: PMC12570100
Gene lists read by software from the paper's tables and supplementary files (Rummagene). Names were converted to human gene symbols, whatever the organism studied; row order is not kept.

Column: mmc1.xls-Target-Target
Genes (693): YARS1 ENPEP SHBG ALAS2 CA4 NOS1 ABCB11 ACCS CHRNB2 GRIA3 ALK SLC1A3 PI4K2B SIRT3 GM2A ACSL1 CHRNA9 APCS NFKB1 HCK GNRHR CHAT NCAN FADS1 GABRQ VKORC1 CBR1 PRMT1 CNR2 GLRA3 CYP3A5 NQO2 ABCA1 DRD3 GRIN3A RPL10L HK1 MAPK8IP1 RXRB ITPKA CA12 NT5C2 PPAT GABRA5 GRIA2 ACVR1B CASP3 GNAS GLYATL2 SLC1A1 CPA1 OPLAH GUCA1A HSD3B1 PIPOX RPL37 EPHB2 MMP9 BCL2L1 INS LCTL HSPA2 GLUL SLC25A22 PNP TRPM7 NOS2 GABRG2 LSM6 ISYNA1 PRKAR1A GBA1 PNMT TARS1 GLUD1 GABRA4 OGDH ALOX5 HSP90B1 CHRNB3 HCN2 POLE4 DRD1 FARS2 GCK CYP2B6 HAL PFKFB4 PSAT1 ACOX1 ABL1 LGALS3 ACE RHO SPTLC2 IARS2 MAPK12 CLEC14A TRDMT1 GNPDA1 KARS1 GATB NR1I2 SCN10A RPL8 AHR PIM1 CREB1 PAH IGF1R ATP1A3 GAMT JAK1 GRK3 AMY2A CSNK2A1 KYAT1 ACADSB IFNB1 TAS1R2 GLTP HPGDS FFAR1 TNF MGMT CHIT1 AKR1C3 LTB4R KIF1A COX6A2 NPPB LTF LCN9 SLC7A4 ARG1 GLS KYNU GCLM GABRA2 SLC2A1 DARS1 ABCC1 ITGA5 SOD2 AR CTPS1 SLC25A2 PFAS DHFR2 NOS3 PDE4B RRM2 FOLH1 NEIL2 TFRC COX6C EEF2 PRKCB AADAT ADH1C DTYMK PTGS2 ADH5 CARS1 PHYKPL CTRB1 TLR7 SHMT2 CFTR MED1 ITPR1 RPL15 CYP3A7 POLE2 AURKB ATP1A1 PRKAR2B ATP5F1C FPGS ADH1B NCOA2 APAF1 GRM4 ABCG1 UGT3A1 ENPP1 SCN4B SHMT1 PRKAA1 DNPEP COX6B1 CYP2C9 SOAT2 TKT CYP1A2 MTNR1B AMY2B ESRRB BECN1 SLC1A2 GET3 COX7B PIK3CA FARSA AKR1D1 DRD2 GRIN2B ORM1 ADORA2A COX7C ALDH2 SCN5A GLUD2 CYP2C8 YARS2 PRKAB2 IFNG CRH NFS1 AARS1 CYP3A4 NAGA RPL23A ARF1 VARS1 COMTD1 AGXT2 KIF2C GRIK1 GRM7 SERPINB3 RNASE1 CA2 IL1B GRK2 ACE2 PTPN1 GAPDHS HMGCR CYP2D6 ESRRG RRM1 PYGM HDAC8 RSL24D1 CHRNA5 GABRB2 PPP5C GGCX FABP6 ACTA1 PRLR S100B POLE MTTP EGLN1 ITGB2 ACY3 SCN8A FTCD CA7 SCN1B SLC7A3 HNF4G CLEC4E GPBAR1 SLC36A1 NFKB2 GLT6D1 VDR SCN9A GRIN2A NPY EPOR OAZ1 ABCC4 ALOX15 NUDT9 PPARG ALDH5A1 CHRNB4 ADSS1 GRIN1 ACSS1 ACTB PMP2 GCAT HNMT GOT2 APP TAT STK17B HSPA8 EIF3F MBL2 CA3 ABO CTH SCN3B SIGLEC1 TF KYAT3 SCN1A PDE4D NR1H2 SMARCA5 CHRNA10 MAN2A1 TARS2 COX5A SLC7A1 AADACL2 AK1 HSD17B11 DRD5 ABCC8 ASL PAEP MT-CO3 CYP17A1 MT-CO1 KRT2 ADORA3 IARS1 CA9 LGALS7 ITGAL CDK15 ACVR1 HSD11B1 GABRP ACSL4 GABRE DARS2 SLCO1B3 GRIN3B MB ALAS1 CYP1B1 KRTAP5-2 GSTP1 GPT2 CANT1 PLK1 NR1H3 HIBCH CA6 ADCY5 PIN1 SLC25A18 UBA1 HDAC2 CYP19A1 ABCC6 NAGS SCN2B CHRNA4 MAPK3 PBRM1 CA5B SLC38A3 NR3C1 TH OAZ2 LYZ SF3B3 CA1 GLYAT RPL26L1 PTGR1 LCK HSD17B2 BCAT1 PTGS1 SCN7A TRAPPC3 LPL DAPK1 SLC7A11 ADSS2 RPL23 RPL19 CYP3A43 SCN2A LSS GRIK2 CHRNA2 PRMT3 SLC6A5 ASRGL1 GABRB1 FHIT ESRRA CTSB GRM1 CYP2E1 RAD51 HCAR2 PVR MAPK10 ADCY1 RRM2B ESR2 VEGFA SREBF1 ACVRL1 SERPINA1 PAPSS1 LCT AGXT PAPOLA SRR HSP90AA1 CHRNA7 DPH5 GRIA1 GLRA1 AHCY SQLE GSTA1 GRIN2D GRIK5 NCOA1 GRIK3 BCAT2 OTC TNK2 PLA2G1B SLC1A6 SIGMAR1 GRIN2C TLR4 PGR SLC25A15 IYD CDK6 UCK2 HDAC9 GPR18 COX8A ABCC2 FKBP1A FADS2 PCCB CYB5A AKT1 VLDLR DCXR MIF GMPS COX4I1 OPRM1 LY96 AFG3L2 GRID2 PRKCD SCN3A HEXB SLC6A9 GSS GRIK4 AZIN2 GAD1 RPL13A PPP1CC PPARA LGSN CAMP CP F2 AK8 GABRG3 AKR1C2 OPRD1 ADK CSAD HCAR3 ABL2 CSNK2B SETD7 BAAT AHSP GRM8 AK2 MTNR1A OAT RPL3 LTB4R2 NFKBIA CALM1 DCN ECI2 NADSYN1 OPRK1 HBB RXRA SFTPD SRD5A1 AASS CES1 GCSH FEN1 ELOVL4 SLC8A1 ANXA1 SPTLC1 RORA EPRS1 POLA1 CSNK1G2 FXN NR1H4 PRSS1 PRKACA GCLC NR3C2 POLE3 PLA2G2D GNMT TOP2B ATP1A2 ODC1 TRPV1 BGLAP GPT FAAH RUVBL2 IMPDH1 NME1 HNF4A NR1I3 AKR1C1 HARS1 PYGL CNR1 KRT12 IL6 ACOT13 OAZ3 CPQ HASPIN MTAP SCN4A BAG1 PKIA FTL GPER1 PLA2G2E RTCB PPT1 LGALS1 HINT1 THNSL1 ABCB1 SLC19A3 FBP1 SLC7A2 NR0B1 DNMT1 TYR CEBPB FTH1 FARSB ARAF NQO1 SYK IL4I1 PIK3R1 KHSRP ADCY2 IMPDH2 NAE1 SLC1A7 PAICS GOT1 ACY1 PPARD CYP27B1 ASNS QPRT BCL2 GLDC HBA1 SRPK2 HSD17B1 MT-CO2 KANSL3 ADORA2B PRKAB1 ACSS2 ATP5F1B CAD LCN2 SLC7A8 GALK1 EARS2 CA14 AARS2 COX7A1 CDO1 DPP4 C8G CCT3 GSK3B KRTAP5-3 GABRD CA5A VCP SCN11A ESR1 CBS ABCC9 TOP2A CKM LALBA PRKCA ATP5F1A ADORA1 SDS SULT2B1 FURIN NNMT GLS2 ASPA CHRNA6 GATM SLC25A12 RPL11 FECH GRID1 POLB DRD4 SULT2A1 F10 BHMT GAD2 PIK3CG COX5B HOXA10 SIGLEC7 LGALS2 SLC25A4 GLYATL1 GLRA2 TGFBR2 RCVRN NEIL1 ACSL3 HSD11B2 HAO1 SIRT5 HDC SLC5A2 DCK AMY1A SLC1A4 PPP3CA CHRNA3 GABRA1 YWHAE ARF6 ARG2 AMD1 MAN1B1 CARS2 SLC25A13 PTK2B AMHR2 PLA2G2A ASS1 ALDH18A1 GLRB GABRB3 GABRA3 MT-ATP6 ACHE GRIA4 GAPDH EPHA2 COMT SLC32A1 GABRA6 PPP3R1 SEC14L2 ITGB3 ASPH ATOX1 GABRG1 SOAT1 RXRG ADA PCMT1 ABAT
